Paper: PMC9658877
Gene lists read by software from the paper's tables and supplementary files (Rummagene). Names were converted to human gene symbols, whatever the organism studied; row order is not kept.

Column: ijms-23-13346.nxml--Protein
Caption: inter-CTD. Typically, 3D models were considered reliable when this percentage was higher than 65% (**Table 1**)  Qualitative assessment of the predictions. For each prediction in the left column, the stability of the oligomeric assembly (S = stable; U = unstable as a pentamer) is reported; the right column shows the reliability of the prediction (R = reliable; PR = partially reliable) based on a visual inspection of the PAE matrices. Proteins predicted to form stable dimers (SD) are also listedKCTD8KCTD12KCTD16KCTD1KCTD15KCTD6KCNRGKCTD11KCTD21KCTD2KCTD5KCTD17KCTD18KCTD4BTBD10KCTD20KCTD7KCTD14KCTD10 2KCTD13 2TNFAIP1 2KCTD3 3SHKBP1 3KCTD9 4
Genes (24): BTBD10 KCNRG KCTD1 KCTD10 KCTD11 KCTD12 KCTD13 KCTD14 KCTD15 KCTD16 KCTD17 KCTD18 KCTD2 KCTD20 KCTD21 KCTD3 KCTD4 KCTD5 KCTD6 KCTD7 KCTD8 KCTD9 SHKBP1 TNFAIP1
